Paper: PMC9175768
Gene lists read by software from the paper's tables and supplementary files (Rummagene). Names were converted to human gene symbols, whatever the organism studied; row order is not kept.

Column: JHA2-2-854.nxml--Genes
Caption: Fisher Scientific according to manufacturer's instructions. Sufficient amount sequence reads (mean 44 million, range: **1**)  Curated pathogenic variantsKMT2DIGLL5FRG2CNECTIN4TBCKKMT2AKRASCELSR3TET2ENPP6PTGER4FAM83BGBX1ANKRD16KCNMB4STARD9TP53USP22CATSPERGZBP1WDR66POTED
Genes (22): ANKRD16 CATSPERG CELSR3 CFAP251 ENPP6 FRG2C GBX1 IGLL5 KCNMB4 KMT2A KMT2D KRAS NECTIN4 POTED PTGER4 SACK1B STARD9 TBCK TET2 TP53 USP22 ZBP1
